Gene lists read by software from the paper's tables and supplementary files (Rummagene). Names were converted to human gene symbols, whatever the organism studied; row order is not kept.

Genes (6): TLR3, TLR4, TLR5, TLR7, TLR8, TLR9
Column: sensors-09-06730.nxml--TLRs
Caption: 13 TLR proteins in mice and 10 TLRs in humans have been identified (see **Table 2**)  TLRs and their ligandsTLR1/TLR2TLR2/TLR6TLR3TLR4TLR5TLR7TLR8TLR9TLR11TLR10, 12, 13

Paper: PMC3290479
